Source: Rummagene, which extracts columns of genes from supplementary tables. Genes are given as human symbols even where the study used another organism, and not in the table's order.

Genes (867): A4GALT ACSL5 ACTB ACTG1 ACTN1 ACTN4 ADA ADAMTS2 ADCY4 ADORA2A ADRB2 AFAP1L1 AGTRAP AHNAK AHNAK2 AKNA AKTIP ALCAM ALDH2 ALDOA ALS2CL AMOTL2 AMZ2 ANG ANGEL1 ANKDD1A ANKRD13D ANKS1A ANP32A ANXA11 ANXA9 AP2A2 APOL1 APOL3 APOLD1 AQP1 ARF1 ARF6 ARHGAP25 ARHGAP31 ARHGEF17 ARHGEF2 ARHGEF3 ARID1A ARID5A ARIH1 ARMC7 ARRB1 ARRDC2 ASAP2 ATAD2B ATG16L2 ATOH8 ATP10A ATP11A ATP2A3 ATP2B4 AZIN1 B4GALT1 BAG3 BAIAP2 BANP BCAR1 BCAR3 BCL2L1 BCL2L13 BCL3 BCL6 BCOR BFSP1 BHLHE40 BICD2 BICRA BIN1 BMF BNIP3L BRD2 BRD7 BRI3 BTBD19 C1QTNF6 CA4 CACNA2D2 CALM1 CALM2 CAPZB CARS2 CASP8 CASTOR1 CASZ1 CAV1 CAVIN3 CBFA2T3 CBX7 CCDC51 CCDC69 CCDC85B CCDC85C CCDC88C CCDC97 CCN1 CCND1 CCND3 CCNJL CCRL2 CD248 CD44 CD81 CD82 CDC42BPG CDC42EP1 CDC42EP3 CDC42EP4 CDH5 CDNF CDR2L CEBPA CEBPB CEBPD CELSR1 CFL1 CFLAR CHCHD1 CHD9 CHKA CHRAC1 CHST3 CHSY1 CIITA CIMAP1B CIRBP CISH CITED2 CLDN5 CLDN9 CLK1 CLN8 CMIP CMKLR1 CMTM7 CNOT12 CNOT8 COL4A1 COL4A2 CORO1A CPEB2 CPT1A CRIP1 CRIP2 CROCC CRTC1 CSF1 CSF3 CSK CSNK1D CSNK1E CSNK1G2 CSRNP1 CSTB CTDSP1 CTDSP2 CTF1 CTNNBIP1 CUEDC1 CXCR5 CXXC5 CYB5A CYB5R3 CYP1B1 CYP4B1 CYP4V2 DAPK1 DAPK2 DDAH2 DDIT3 DDIT4 DDX3X DDX5 DEDD2 DENND2B DENND3 DGKD DHRS3 DKK3 DLC1 DLGAP4 DLL4 DMPK DNAJB1 DNAJB12 DNAJC27 DOHH DOT1L DPYSL2 DRAM1 DRC8 DUSP1 DUSP22 DUSP6 DUSP8 EAPP EDN2 EEF2K EEIG1 EFNA1 EGFL7 EGFR EIF1 EIF5 ELF4 ELN EML1 EML4 EMP2 EPAS1 EPC1 EPHA2 EPS8L3 ERCC1 ERCC3 ERF ERG ERGIC1 ESYT2 ETS1 F11R F2RL3 FADS2 FAM117A FAM120AOS FAM53B FAM89B FBXO7 FCHSD2 FCN3 FEM1B FGD5 FGF21 FGR FHL3 FHOD1 FKBP5 FLI1 FOS FOSL2 FOXA1 FOXK1 FOXO3 FRAT2 FSCN1 FTH1 FTL FXYD6 FYCO1 GADD45B GAPDH GATA2 GATA6 GATAD2A GCLM GCOM1 GDF15 GIT1 GLIPR2 GLIS2 GLOD4 GLRX GMEB2 GNA11 GNA15 GNAI2 GNG7 GPR137 GPR146 GPR152 GPR68 GPRC5C GPX3 GRAMD2A GRAMD4 GRAP GRAPL GRB10 GRK5 GSG1 GSK3B GSN GTF2E2 GTF2IRD1 GTF2IRD2 GTF2IRD2B GTPBP4 GYPC GZF1 H1-8 H2BC5 H4C16 H6PD HAAO HCST HDAC4 HDAC5 HDAC7 HDGF HEG1 HES1 HIF1A HIF3A HIP1 HIVEP2 HMGA1 HNRNPA0 HNRNPF HNRNPL HNRNPU HOXA3 HPCAL1 HS1BP3 HSPA1L HSPG2 ICAM1 ID1 ID2 ID3 IER2 IER3 IER5 IER5L IFFO2 IFITM3 IFNGR1 IGFBP4 IL15RA IL16 IL17RE IL1R1 IL1R2 IL32 IL4R IL6R IMPA2 INF2 INPP4A INPP5A INPP5D IPMK IQSEC1 IRAG1 IRAK2 IRF1 IRF2 IRF2BP2 IRF8 IRX2 IRX5 ISG20 ITGA3 ITGA5 ITGB4 ITM2B ITPK1 ITPKB ITPKC ITPR3 ITPRIP ITPRIPL2 JAG1 JCAD JDP2 JOSD1 JUN JUNB KCNJ15 KCNK5 KCTD10 KCTD15 KDM2B KDM6B KHNYN KIAA1671 KIFC3 KIRREL1 KLF10 KLF11 KLF13 KLF15 KLF16 KLF2 KLF6 KLF7 KLF9 KRT80 LAG3 LAMA5 LASP1 LBH LDB1 LDHA LDLR LEKR1 LGALS3 LGALS9 LGMN LHFPL2 LIMD1 LIMS2 LMNA LONRF1 LPCAT1 LPP LRCH4 LRP5 LRRC32 LRRFIP1 LRWD1 LSM4 LTBP2 LYL1 LYVE1 LZTS2 MACROH2A1 MAFK MALL MAML3 MAP2K3 MAP3K8 MAPK7 MAPKAPK2 MBNL2 MBP MCF2L MCFD2 MECOM MED15 MEF2A MEF2D METRNL METTL27 MGAT1 MGAT2 MGAT3 MGLL MIDN MKNK2 MLLT1 MLPH MLXIP MMP14 MMP19 MMRN2 MNT MPEG1 MPG MSL2 MSN MT2A MTHFR MTSS2 MVP MXD4 MXRA7 MXRA8 MYD88 MYEOV MYH9 MYO18A MYO9B MYOF N4BP1 N4BP2 NACC2 NADK NAGLU NAPA NAV1 NCOR2 NDRG1 NDST1 NDUFAF3 NDUFS5 NEDD9 NEURL1B NFE2L1 NFIB NFIC NHSL3 NIBAN2 NINJ1 NINJ2 NKD1 NKD2 NMUR1 NOD1 NOTCH1 NR1D1 NR1H2 NR2F1 NR2F2 NR3C1 NR4A2 NRARP NRGN NRP2 NTHL1 NUAK1 NUDT16 OGDH PACSIN2 PAK4 PALM2AKAP2 PARVB PCDH1 PCDH12 PCDHGC5 PCM1 PDE4DIP PDGFB PDXK PEAR1 PEDS1-UBE2V1 PEMT PER2 PGS1 PHETA2 PHF13 PHF2 PHYHD1 PIGV PIK3IP1 PIM3 PISD PITPNM2 PLA2G15 PLA2G6 PLA2R1 PLAC9 PLEC PLEKHA2 PLEKHF1 PLEKHG2 PLEKHG6 PLEKHH3 PLEKHM1 PLLP PLXNA2 PLXNB2 PLXND1 PML PMVK PNKD PNP POLD4 POLE4 POLM POLR1A POR PPCDC PPIF PPL PPM1F PPP1CB PPP1R13B PPP1R15A PPP2CA PPP2R1B PPP2R5A PRAM1 PRDM10 PRKAG2 PRKAR1A PRKCD PRKCE PRKCH PRKCZ PRR3 PRSS8 PRX PSMB8 PSME3IP1 PSMG1 PTBP1 PTK2B PTMA PTP4A1 PTP4A2 PTP4A3 PTPN1 PTPRE PTPRJ PTTG1IP PURA PWWP2B PXDN PXN R3HCC1 RAB10 RAB17 RAB20 RAB26 RAB40C RAB43 RALGDS RAPGEF1 RARA RARG RASA3 RASA4 RASL12 RASSF2 RERE RETREG2 RFX1 RFX2 RFX3 RGL2 RGS10 RGS12 RGS3 RHBDF2 RHOF RIC8A RILPL2 RIN2 RIN3 RNF13 RNF166 RNF19B RNH1 ROBO4 ROCK2 RPH3AL RREB1 RRN3 RSPH1 RUNX1 RXRA S100A10 S100A11 S100A2 S100A6 SARDH SASH1 SBF2 SBNO2 SCARB2 SCHIP1 SCNN1A SDC1 SDCBP2 SDHC SEC14L1 SELPLG SEMA3F SERP2 SERPINB1 SERPINF1 SERPINH1 SETD5 SFTA2 SFTPB SGMS1 SH2B3 SH2D6 SH3BGRL3 SH3BP2 SH3BP4 SH3BP5 SH3GL1 SH3PXD2A SH3PXD2B SH3TC1 SHANK3 SHB SHC1 SIGLEC9 SIK1 SIN3A SIPA1L3 SKI SLC12A8 SLC1A7 SLC25A19 SLC25A25 SLC25A29 SLC25A37 SLC25A45 SLC34A2 SLC35E1 SLC44A2 SLC45A1 SLC45A4 SLC66A2 SLC67A1 SLC6A6 SLCO2A1 SLCO2B1 SLCO3A1 SLCO4A1 SLX1A SMAD6 SMAD7 SMARCA2 SMURF2 SNED1 SNX20 SORBS1 SOX13 SOX4 SP100 SP2 SP3 SPEN SPI1 SPNS2 SPRY2 SPRY4 SPSB1 SPTBN1 SQOR SQSTM1 SRA1 SREBF1 SRGN SRSF5 SSBP3 ST3GAL1 ST3GAL2 STARD8 STK10 STK24 STK40 STX3 SULT1A1 SUN1 SUSD2 SYF2 SYNGR2 SYNPO SYS1 SYT15 SYTL3 TACC1 TACC2 TAGLN2 TAL1 TAMALIN TAPBPL TARBP1 TARBP2 TBC1D14 TBC1D2 TBC1D22A TBCC TBX2 TBX4 TBX5 TCIRG1 TCP11L2 TEF TFEB TGIF1 THRA TIMP3 TK2 TMBIM1 TMC6 TMEM127 TMEM140 TMEM185B TMEM187 TMEM204 TMEM43 TMEM50A TMEM63A TMPRSS2 TNFAIP2 TNFRSF14 TNFRSF1A TNFRSF1B TNFRSF6B TNFSF13 TNNI2 TNRC18 TNS1 TNS3 TNXB TOB1 TOB2 TOM1L2 TOP1 TP53I11 TPCN1 TPM4 TPPP3 TRAF1 TRAF3IP2 TRAF4 TRAK1 TRAM2 TRAPPC3 TREX1 TRIB1 TRIM8 TRIOBP TSC22D2 TSC22D3 TSHZ1 TSPAN15 TSPAN9 TUSC2 UBAC1 UBC UBE2D3 UBE2M UNC5B USP3 USP4 VAMP2 VAPA VASH1 VASN VAV2 VGLL4 VILL VPS37B WASF2 WFS1 WIPI1 WSB1 WWC1 WWC3 YPEL2 YY1AP1 ZBTB1 ZBTB16 ZBTB4 ZBTB7A ZBTB7B ZC3H12A ZC3H4 ZCCHC2 ZCCHC24 ZEB2 ZFAND5 ZFHX3 ZFP36 ZFP36L1 ZFP36L2 ZMIZ1 ZMYM2 ZMYM5 ZMYND8 ZNF219 ZNF319 ZNF331 ZNF436 ZNF469 ZNF503 ZNF516 ZNF592 ZNF655 ZNF688 ZNF692 ZNF710 ZNF747 ZSWIM4 ZYX
Column: NIHMS1653552-supplement-Table_S5.xlsx-Lung-SE
Caption: by these approaches across different tissue types reveals largely non-overlapping gene sets (Figure 4B; **Table S5**)

Genes (949): ABCA1 ABCA3 ABCD4 ABHD15 ABHD17A ACKR3 ACP3 ACP6 ACSF2 ACTG1 ACTMAP ACTN1 ACTN4 ACVRL1 ADAMTS12 ADAMTS4 ADAMTS8 ADGRD1 ADGRF5 ADIRF ADM ADRA1B ADRA2A ADRB2 AIDA AKT1S1 ALDOA ALKBH5 ALOX12 ALS2CL AMH AMN AMOTL2 ANG ANKRD11 ANKRD2 ANKRD42 ANKS1A ANP32A ANP32B ANXA7 AP1S1 AP2A2 APBB2 APCDD1L APOL3 AQP1 ARF1 ARHGAP31 ARHGAP4 ARHGDIA ARHGEF1 ARHGEF17 ARHGEF2 ARMC5 ARRDC2 ASCL2 ASGR1 ATF1 ATOH8 ATP5MJ ATP6AP1 ATP8B1 AXIN2 B2M BACC1 BAG4 BAZ2A BCAP31 BCL11A BCL3 BCL6 BCL7C BCOR BEGAIN BET1L BHLHA9 BHLHE40 BICRA BLMH BMP4 BRD2 BRI3 BRICD5 BRMS1 BST2 BTBD9 BTNL9 C11orf68 C14orf119 C15orf40 C1QL4 C1orf210 C2CD2 C2CD2L CACNA1C CACNB3 CAMSAP1 CAPN2 CASKIN2 CASP9 CAVIN2 CBX4 CBX5 CCDC12 CCDC71 CCN5 CCND1 CCND3 CCNO CD151 CD164 CD59 CD68 CD81 CD93 CDC25B CDC34 CDC42BPB CDC42SE1 CDC45 CDH23 CDH5 CDK5 CDK5R2 CDKN1A CDKN1B CEACAM6 CEBPA CEBPB CELF6 CENATAC CENPM CEP68 CFL1 CFL2 CFLAR CHCHD4 CHD4 CHKA CIC CISH CITED1 CITED2 CKLF CLDN23 CLIC1 CLIC4 CLIC6 CLIP2 CMIP CMKLR1 CNN3 CNOT12 CNOT6 CNPPD1 COL12A1 COL18A1 COL4A1 COQ5 COQ8B CORO1A CPT1A CPXM1 CREBBP CRISPLD2 CRYAB CSF1 CSMD2 CSNK1E CSNK1G2 CSPG4 CSRNP1 CTDSP2 CTNND1 CTSD CUEDC2 CXCR4 CXXC5 CYB561D2 CYP1A1 CYP1B1 CYP20A1 CYP26B1 CYP4B1 CYTIP DAB2IP DAG1 DBNDD1 DCAF5 DDIT3 DDR2 DDX24 DDX3X DEDD DENND3 DENND5A DEXI DHCR24 DHDDS DHRS3 DHX30 DIDO1 DLC1 DLGAP4 DLL4 DLST DNAAF9 DOCK3 DOCK6 DOCK9 DOT1L DPYSL2 DRAM1 DTYMK DUOX1 DUSP1 DUSP4 DUSP5 DUSP7 DVL1 ECHDC1 EDARADD EDEM1 EDN1 EDNRB EEF1A1 EEF2K EEIG1 EFCC1 EFNA1 EFNB1 EFNB2 EGFL7 EHD2 EIF1 EIF3F EIF4A1 EIF4A2 EIF5A EMP1 ENG ENO2 EPAS1 EPHB4 EPHX4 EPS8L1 ERGIC1 ESRP2 ETS1 ETS2 ETV6 EXOC3L1 EXOSC3 FAM174B FAM193B FAM3D FAM78A FAT4 FBLN7 FBRSL1 FBXO24 FCN3 FDFT1 FGF9 FGR FHOD1 FKBP14 FKBP4 FLI1 FLRT2 FLT4 FLVCR2 FOSL2 FOXC2 FOXD3 FOXF2 FOXO3 FOXO6 FOXP1 FOXP2 FOXP4 FRMD4A FSCN1 FSTL3 FTL FZD1 FZD4 FZD7 G6PC3 GALNT13 GALNT15 GALNT18 GAS2L1 GATA2 GATA3 GATA6 GATAD2A GATD3 GBA2 GCOM1 GDF15 GDF7 GEMIN7 GFI1 GFPT2 GIMAP5 GIT1 GJA4 GLCCI1 GLIS2 GLUL GNA11 GNA14 GNAI2 GNGT2 GOLPH3 GPR4 GPRC5C GPX7 GRAMD1A GRID1 GRIK3 GRK2 GSE1 GSK3B GSN GTF3A GTF3C4 H1-0 HAPLN3 HAS3 HDAC7 HDGF HECA HECW2 HEG1 HELT HES1 HES7 HEY1 HIC1 HLA-A HLA-C HLA-E HLX HMGCS1 HMOX2 HNRNPUL1 HOPX HOXA2 HOXA3 HOXB3 HRAS HRH1 HSP90AA1 HSPA12A HSPA5 HSPA8 HSPB8 HSPD1 HTRA1 HTRA3 HYAL2 ICAM1 ID1 ID2 IDUA IFITM1 IFT74 IGFBP4 IGFBP5 IGSF21 IL1R1 IL4R IL6 INF2 ING1 INHBB INKA1 INKA2 INPP5A INPP5K INSIG1 IRAK2 IRF1 IRF2BPL IRF7 IRGM IRS1 IRS2 IRX5 ISL2 ITGA5 ITPKB ITPR3 ITPRIP ITSN2 JADE2 JAG1 JAKMIP3 JARID2 JDP2 JUNB JUND KANK2 KATNA1 KAZN KCNE3 KCNE4 KCNIP3 KCNQ3 KDM2A KDM5B KIF26B KIFC3 KIT KLF13 KLF2 KLF3 KLF4 KLF7 KLF9 KLHL21 KLHL5 KMT5A KREMEN2 KRI1 KRT7 LAD1 LAMA5 LARP1 LBH LDB1 LDLR LIMCH1 LIMD1 LIMS2 LITAF LMF1 LMO3 LMO4 LMOD1 LNP1 LNX2 LPCAT1 LPP LRCH4 LRP1 LRRC32 LRRC4B LRRC75A LRRC8A LRRFIP1 LRTOMT LTBP4 LYPLA1 LYPLA2 LZTS2 MACROH2A1 MADD MAF MAFB MAFK MAMLD1 MAN1B1 MAN1C1 MAN2A1 MAN2B1 MAOA MAP3K11 MAP3K12 MAP3K9 MAPK7 MAPRE3 MAT2B MB21D2 MBNL2 MC1R MCAM MCEMP1 MCF2L MED19 MED26 MEF2D MEGF11 MEIS1 MEIS2 METRNL MEX3C MFHAS1 MFSD2A MGAT1 MGAT4A MICA MIDN MIEF1 MKNK2 MLEC MLXIP MN1 MOCS1 MORC2 MORF4L1 MS4A15 MSI2 MSL1 MSL2 MSMO1 MSN MST1R MT2A MTMR10 MTNAP1 MTSS2 MUC16 MXD4 MXI1 MYC MYD88 MYH9 MYL6B N4BP3 NAA60 NAB2 NACC2 NAGK NBL1 NCAPD2 NCOR2 NDNF NDRG1 NDRG4 NECTIN1 NECTIN2 NEDD9 NEK6 NFATC3 NFIC NFIL3 NFIX NFKBIA NFKBID NGRN NHERF2 NID1 NKD1 NLK NME3 NMRK1 NOA1 NOTCH3 NPEPL1 NPR3 NPTX1 NR2E1 NR2F2 NR3C1 NR3C2 NR4A1 NR4A3 NRARP NRG2 NRN1 NRP1 NRP2 NRROS NT5DC2 NTN3 NUAK1 NUDT4 NUP93 OBSCN OGA OGFOD2 OLFM1 OLIG2 OSR1 OTUD4 PABPC1L PACC1 PADI3 PAFAH1B2 PALD1 PALM2AKAP2 PANK4 PAQR5 PATZ1 PCDH12 PCDH17 PCDH7 PCSK7 PDGFA PDGFB PDGFRA PDXK PEF1 PEX10 PFKP PHF12 PHF8 PHLDA3 PHPT1 PICALM PIERCE1 PIEZO1 PIM1 PIM3 PIN4 PITPNM1 PKDCC PKIG PLAT PLEC PLEKHA2 PLEKHG1 PLEKHH3 PLEKHO1 PLEKHO2 PLK2 PLXNA2 PLXND1 PML PMP22 PNKP PNMA2 PNMA8B PODXL POFUT4 POMGNT1 PPFIBP1 PPP1R10 PPP1R13L PPP1R14A PPP1R15B PPP1R18 PRDM1 PRELP PREX1 PRICKLE2 PRKCE PRKD2 PRMT1 PSD2 PSMC4 PTBP1 PTCD1 PTCH1 PTEN PTGR3 PTMA PTOV1 PTPN14 PTPRG PXDC1 PXN QSOX1 RAB10 RAC1 RAD23A RAD52 RAI1 RAPGEF5 RARA RASAL2 RASSF1 RASSF2 RASSF4 RB1 RBM47 RGCC RGS16 RGS3 RHOBTB2 RHOJ RHPN1 RILPL2 RIMS3 RIN2 RIPOR2 RNF126 RNF144B RNF166 RNF167 RNF168 RNH1 RNPEPL1 ROBO4 RRAS RSPRY1 RTN4 RUNDC3A RUNX1 RUSC1 S1PR1 SACK1E SBNO2 SCD SDC4 SDR16C5 SEC14L1 SEC14L2 SEL1L2 SEPHS1 SERF2 SERPINA1 SERPINB1 SERPING1 SERTAD1 SFMBT2 SFRP1 SFT2D1 SFTPA1 SFTPB SFTPC SFXN5 SGK1 SH3BP2 SH3BP5 SHANK3 SHB SHC1 SHC3 SHISA9 SHROOM2 SHROOM4 SIAH2 SIDT2 SIGIRR SIN3A SIPA1L3 SIRPA SIRT7 SIX2 SIX3 SKI SLC11A1 SLC19A3 SLC1A5 SLC25A2 SLC25A37 SLC27A5 SLC2A3 SLC34A2 SLC38A2 SLC39A7 SLC3A2 SLC43A3 SLC75A1 SLC7A5 SLIT3 SLX9 SMAD6 SMAD7 SMTN SNAI1 SNED1 SNRK SNX33 SOCS3 SORBS1 SOX13 SOX18 SPAG9 SPATA2 SPIDR SPRY1 SPRY2 SPSB1 SPTBN1 SQSTM1 SRSF3 SSBP3 SSBP4 SSH1 SSNA1 SSR4 SSU72 ST3GAL5 STAT2 STOM STUB1 STX10 STX3 SURF1 SUSD6 SYN3 SYNCRIP SYNGAP1 SYS1 SYT17 SYT3 SYVN1 TACC2 TAF11 TAL1 TAMALIN TBC1D10C TBC1D8 TBX1 TBX2 TBX3 TBX5 TBXA2R TCF4 TCF7L2 TCHH TCIRG1 TEAD4 TEKT5 TENT4A TET1 TET3 TEX264 TFAP2E TFE3 TGFB1 TGFBR3 TGIF1 THAP12 THBD THBS1 THEM4 THNSL2 TICAM1 TIMP3 TKT TLE3 TMC6 TMEM165 TMEM200B TMEM204 TMEM214 TMEM238 TMEM37 TMEM41A TMEM97 TMPRSS3 TNFSF10 TNFSF13 TNRC18 TNS1 TNS2 TNXB TOB2 TOR4A TP53 TPM1 TPM4 TRAPPC1 TRIB1 TRIB2 TRIM25 TRIM26 TRIM35 TRIM8 TRIOBP TRIR TRMT1 TSC22D1 TSHZ3 TSPAN14 TSSC4 TTC9C TUBA1C TXNDC5 U2AF2 UBA1 UBE2D3 UBE2J1 UBTF UNC13B UPF1 USB1 USP39 UTP14A VASN VASP VAT1L VDR VEGFA VMP1 VPS37C VRK3 VWA5B2 WARS1 WDR1 WDR82 WNT11 WNT3 WNT9A WSB1 WWTR1 XBP1 XKRX ZBTB16 ZBTB2 ZBTB22 ZBTB4 ZBTB47 ZBTB7A ZBTB7B ZC3H4 ZCCHC2 ZDHHC8 ZEB2 ZFAND3 ZFP28 ZFP36 ZFP36L1 ZFP36L2 ZFPM1 ZFTRAF1 ZHX2 ZMAT5 ZMIZ1 ZNF101 ZNF112 ZNF134 ZNF14 ZNF146 ZNF180 ZNF181 ZNF34 ZNF362 ZNF423 ZNF461 ZNF480 ZNF503 ZNF532 ZNF544 ZNF570 ZNF580 ZNF586 ZNF599 ZNF608 ZNF629 ZNF649 ZNF700 ZNF710 ZNF765 ZNF792 ZNF827 ZNF836 ZNF839 ZNF84 ZNF841 ZSCAN18 ZSWIM6
Column: NIHMS1653552-supplement-Table_S5.xlsx-Lung-H3K4me3
Caption: by these approaches across different tissue types reveals largely non-overlapping gene sets (Figure 4B; **Table S5**)

Genes (378): ABCC3 ABCC8 ABR ACAN ACTR5 ADAM33 ADAMTSL2 ADARB2 ADCY5 ADCYAP1 ADORA1 ADRA2C AGRN ALDH1A2 ALDH1A3 ANK1 ANO1 ARHGAP29 ARHGEF7 ARX ASPNAT ASS1 ATOH8 ATP6V1B1 BARX1 BARX2 BCL11A BCOR BEGAIN BICDL2 BMP4 BTNL9 BUB3 C1QA C1QB C1QC C1QL1 CA4 CABP7 CACNA1A CACNA1D CACNA1H CACNA2D2 CACNG4 CALY CAMK2B CAMK2N1 CAMTA1 CASZ1 CBFA2T3 CBX2 CBX8 CCDC8 CCM2L CD40 CDH22 CDH23 CDK5R2 CDKN2A CDX2 CELF4 CHD5 CHST8 CLIC6 CNTFR COL18A1 COL27A1 COL4A2 COMP CPLX1 CPLX2 CPXM1 CRHR1 CRLF1 CRMP1 CRTAC1 CRYBA2 CXCL14 CYP26B1 CYS1 DAB2IP DLGAP3 DLGAP4 DLK1 DLL1 DLX3 DLX4 DMKN DMTN DNAJC22 DOK7 DSCAML1 DSP DTX1 DUSP4 EBF1 EBF2 EBF3 EBF4 EDN3 EEF1A2 ELFN2 EPB41L4B EPHA10 EPHA8 EPHB3 EPS8L1 ESRRB ETV5 FAM120B FBXL16 FEV FLI1 FOXC1 FOXF2 FOXP4 FRMD4A FRMPD1 GAD2 GALNT18 GATA2 GATA4 GATA6 GATM GDF6 GFI1 GJD2 GLP1R GMDS GNAS GP1BB GPRIN2 GRM4 GSC HAND2 HES4 HEYL HHEX HLX HMCN2 HOXB3 HOXB5 HOXB6 HOXC4 HOXD3 HOXD4 HOXD8 HOXD9 HPCAL4 HSF4 HSPA12A IDUA IGF2 IGFBP5 IGSF21 IL20RA INHBB INS-IGF2 INSM1 INSRR INSYN1 IQSEC2 IQSEC3 IRX1 IRX2 ISL1 KCNC3 KCND3 KCNG1 KCNH2 KCNIP1 KCNJ5 KCNK16 KCNK3 KCNQ1 KCNQ2 KIF19 KIF1A KIF26A KIRREL2 KLK1 KRT19 KRT7 LHX6 LINGO1 LMO1 LMO2 LMX1B LRFN2 LRMDA MACROD1 MAFA MAFB MATN4 MCF2L MCIDAS MECOM MEGF6 MEIS1 MEIS2 MEIS3 METAP1D MLXIPL MNX1 MSX1 MT1A MT1F MT1G MT1H MT1M MYO5B NAT16 NAV2 NDRG4 NEURL1 NEUROD1 NFASC NFIB NFIC NFIX NGEF NGFR NKD2 NKX2-2 NKX2-3 NKX6-1 NOVA2 NPHS1 NPTX2 NR2F1 NR2F2 NR4A2 NR5A2 NRG2 NRN1 NRXN2 NTN1 NTNG2 NTRK1 OLFM1 ONECUT1 ONECUT2 OSR1 OSR2 PAK3 PAX2 PAX6 PCDHGA1 PCDHGA10 PCDHGA11 PCDHGA12 PCDHGA2 PCDHGA3 PCDHGA5 PCDHGA6 PCDHGA7 PCDHGA8 PCDHGB1 PCDHGB2 PCDHGB4 PCDHGB6 PCDHGB7 PCDHGC3 PDE2A PDE4A PDGFB PDGFRA PDX1 PEAR1 PEBP4 PHACTR3 PKNOX2 PLCH2 PLEKHA6 PRDM16 PRDM6 PROX1 PRRX1 PRSS16 PTF1A PTH1R PTPRN PTPRN2 QSOX2 RAI2 RAP1GAP RAP1GAP2 RASGRF1 RBBP8NL RBFOX3 RBM20 RBPJL RGMA RING1 RIPK4 RNF220 ROBO3 RSPO1 RTN4RL1 RXRG SAMD11 SATB2 SCARA5 SCGN SCN4B SCNN1G SCRG1 SCTR SEMA5B SEZ6L SFRP1 SFRP2 SHANK2 SHROOM1 SHTN1 SIM1 SIX2 SIX3 SKAP1 SKOR1 SLC18A2 SLC1A2 SLC30A2 SLC6A12 SLC6A17 SLC8A2 SLC9A3 SLIT1 SMARCD3 SMUG1 SNCB SOX17 SOX18 SOX7 SOX9 SPEG SPR SPTBN4 SST SSTR5 STC2 SYBU SYPL2 SYT13 SYT5 SYT7 TAL1 TBKBP1 TBX1 TBX2 TBX3 TCEA3 TCF21 THBD TJP1 TMEM132E TMEM163 TMEM176B TMEM179 TMPRSS2 TMPRSS6 TSC22D3 TSPEAR TTLL6 UBD UNC13A UNC5A VAX2 VENTX VSTM2L VWA5B2 WNT11 WNT7B WT1 XKR6 ZBTB16 ZBTB7C ZNF503
Column: NIHMS1653552-supplement-Table_S5.xlsx-Pancreas-TRIAGE
Caption: by these approaches across different tissue types reveals largely non-overlapping gene sets (Figure 4B; **Table S5**)

Genes (381): ABL1 ABLIM1 ABR ACYP2 ADAMTS17 ADAMTS2 ADARB2 ADK AFDN AGAP1 AHNAK AIG1 AKAP13 AKAP7 ANKRD11 ANXA4 AOPEP AP3B1 APBB2 APP ARB2A ARHGAP24 ARHGAP26 ARHGEF28 ARHGEF3 ARHGEF7 ARID1B ARL15 ARMH3 ASAP1 ASTN2 ATP9B ATXN1 AUTS2 BABAM2 BCAS3 BICC1 BTBD9 CACNA1A CACNA1C CACNA1D CACNB2 CADM1 CADPS CADPS2 CALD1 CAMK1D CAMTA1 CAPZB CCNY CDH23 CDK14 CDKAL1 CELF2 CEP112 CERS6 CFDP1 CFTR CHCHD3 CHN2 CHST9 CLASP1 CLDN10 CMSS1 COL18A1 COL4A1 COL4A2 COL5A1 COMMD1 CPE CPLX2 CPQ CREB5 CRIM1 CSGALNACT1 CTIF CTNNA1 CTNNBL1 CTNND2 CUX1 DAB1 DAB2IP DCDC2 DDAH1 DENND1A DENND2B DEPTOR DHRSX DIP2C DIS3L2 DLC1 DLGAP4 DMD DNAJC1 DOCK1 DOCK4 DOCK9 DPYD DSCAML1 DST DTNA DTNB DYM EBF1 EHBP1 EIF4G3 ELMO1 ENTREP2 EPB41 EPB41L2 EPB41L3 EPB41L4A ERC1 ESRRG EVL EXOC4 EXOC6B EXT1 EXT2 F13A1 FAF1 FAM107B FARP1 FARS2 FBXL7 FCHSD2 FGF12 FGFR2 FHIT FILIP1L FKBP5 FMNL2 FNDC3A FNDC3B FOCAD FOXN3 FOXP1 FRAS1 FRMD4A FUT8 GALNT17 GALNT18 GALNT2 GAS7 GLIS3 GMDS GNAQ GPHN GRB10 HECTD4 HIPK2 HMGB1 ICA1 IGF1R IGFBP7 IMMP2L INS-IGF2 INSR IQGAP2 ITPR2 JAK1 JAZF1 JMJD1C KALRN KANK1 KATNIP KCNMA1 KCNMB2 KCNQ1 KDM4C KIAA1217 KIF16B KLHL29 KMT2C LAMA2 LARGE1 LDB2 LHFPL6 LIMCH1 LPP LRBA LRMDA MACF1 MAD1L1 MAGI1 MAGI2 MAML2 MAML3 MAP3K5 MAP4 MAP7 MAPKAP1 MAST2 MAST4 MCPH1 ME3 MECOM MED13L MEIS2 MGMT MICU1 MKLN1 MRTFA MSI2 MTUS2 MYH11 MYO10 MYO1B MYO1D MYO5B MYRIP NALF1 NAV2 NBAS NBEA NBEAL1 NBPF20 NCALD NCOR2 NEBL NEDD4L NEGR1 NEO1 NFIA NFIB NIBAN1 NR2F2 NR5A2 NRCAM NTRK2 OBSCN OXR1 PACRG PALLD PALM2AKAP2 PAM PAN3 PARD3 PARD3B PATJ PCCA PCDHGA1 PCDHGA2 PCDHGA3 PCDHGA5 PCDHGA6 PCDHGA7 PCDHGB1 PCDHGB2 PCSK2 PDE3A PDGFD PHACTR1 PHKB PID1 PITPNC1 PKHD1 PLCB4 PLCG2 PLXDC2 PLXNA2 PPARGC1A PPP1R9A PRDM16 PREX1 PRKCE PRKG1 PROX1 PRR5-ARHGAP8 PTK2 PTPRA PTPRD PTPRG PTPRK PTPRM PTPRN2 R3HDM2 RABGAP1L RALGAPA2 RALYL RAP1GAP2 RBFOX2 RBM20 RBM6 RBMS3 RBPMS RERE RGL1 RNF103-CHMP3 RNF220 RORA RPTOR RSU1 RTN4 RYR2 SASH1 SCAPER SCD5 SCFD2 SCMH1 SCTR SDCCAG8 SDK1 SEMA6D SERGEF SETBP1 SEZ6L SGK1 SGMS1 SH3GL2 SH3PXD2A SH3RF3 SHANK2 SHROOM3 SHTN1 SIL1 SIPA1L3 SLC30A8 SLC35F3 SLC39A11 SLC4A4 SLCO3A1 SMG6 SMOC2 SND1 SNRPN SNTB1 SNX29 SORBS2 SPAG16 SPATA13 SPIDR SPOCK1 SPTBN1 STAG1 STARD13 STK39 STX8 SUCLG2 SVIL SYNE1 SYNE2 TAFA5 TBC1D22A TBC1D4 TBCD TCF12 TCF4 THADA THSD4 TIAM1 TJP1 TMED3 TMEM132C TMEM163 TMTC2 TNIK TNRC6B TNS3 TRIO TSHZ2 TSNARE1 TTC28 UBAC2 UNC13B USP34 UST UTRN VAV3 VGLL4 VPS13B VPS13D VWF WDFY2 WDR27 WWOX WWTR1 ZBTB20 ZFAND3 ZNF407 ZNF83
Column: NIHMS1653552-supplement-Table_S5.xlsx-Pancreas-FH
Caption: by these approaches across different tissue types reveals largely non-overlapping gene sets (Figure 4B; **Table S5**)

Genes (352): ABHD11 ABHD2 ABHD6 ACSS1 ACTN1 ACTN4 ADCY5 AGFG2 AGPAT2 AHDC1 ALDH2 AMOTL2 ANGPTL4 ANKRD40 ANP32A ANXA11 ARHGAP12 ARHGEF10L ARHGEF16 ARID1A ARL8A ASB13 ATP1B1 ATXN7 AUH AZIN1 B4GALT1 BCAR1 BCL2L1 BCL2L11 BCL3 BCL6 BCL9L BCOR BEGAIN BHLHA15 BHLHE40 BHLHE41 BRD2 BRD4 BTG2 CALM1 CAMKK1 CARD10 CASZ1 CBFA2T3 CCDC12 CCDC85C CD81 CDC42EP1 CDC42EP4 CDH1 CDNF CDR2L CELA2B CELA3A CELA3B CGN CHKA CIB1 CIC CISH CLMN CNOT12 CNP COL18A1 COMTD1 CPA1 CPEB2 CROCC CSNK1D CSRNP1 CTBP2 CTDSP1 CTRB1 CUEDC1 CXXC5 CYB5A D2HGDH DAB2IP DAGLA DAP DDIT4 DHRS12 DLL1 DNAJB12 DUSP1 EAPP ECE1 EDN2 EEIG1 EFHD2 EHF ELF2 ELF3 EPAS1 EPB41L1 EPB41L4B EPHA2 EPS8L2 ERBB2 ERGIC1 ERRFI1 FAM20C FAM50B FBLN5 FBRSL1 FBXO25 FGFR3 FKBP5 FLNB FOS FOSB FOSL2 FTH1 GABRP GATA6 GCOM1 GDF15 GNG7 GP2 GPC1 GPR132 GPRC5C GPT GRAMD1A GRAP GRAPL GTF2E2 GTF3A H2AJ HES1 HEYL HIF1A HOMER2 HSD11B2 HSPB1 HUNK ID2 ID3 IDH2 IER2 IER3 IER5L IFFO2 IFITM1 IL15RA IL22RA1 IL6R IMPA2 INSR IRF1 IRF2BP1 IRF2BP2 JAG1 JDP2 JUNB KCNK5 KDM4B KDM6B KLF13 KLF6 KLF9 KRT7 KRT8 KSR1 LAD1 LARP1 LDLR LEFTY1 LFNG LGALS7B LGR4 LLGL2 LMNA LONRF1 LPP LRIG3 MAFK MAP2K3 MAP3K14 MATCAP2 MCFD2 MECOM MEIS1 MIDN MKNK2 MLXIP MNT MPRIP MTUS1 MUC1 MYEOV MYH9 MYO18A NAA20 NCOR2 NFIB NFIC NHERF1 NHSL3 NIBAN2 NOTCH2 NPHP1 NR1D1 NR4A1 NR4A2 NR5A2 NRARP NUAK2 NXT1 OGDH P4HA2 PACSIN2 PAM16 PARP11 PARVA PBX1 PDE4DIP PDGFA PDGFRL PDK4 PDX1 PER1 PER2 PHC2 PIM3 PLA2G1B PLEKHA7 PLEKHG3 PLEKHH3 PLXNB2 PNLIP PNLIPRP1 PPP1R13B PRR15L PRSS3 PRSS8 PTMA PTP4A2 PTPRF PWWP2B RAB11FIP1 RAB40C RAI1 RALGDS RAP1GAP RAPGEF1 RARA RASA2 RBMS1 RBP1 REEP3 RGS3 RHOB RIPK4 RPH3AL RREB1 RUFY4 RXRA SCTR SDC4 SEMA4B SERPINA3 SERTAD1 SFRP5 SH2D6 SH3BP4 SHB SIX5 SLC12A7 SLC16A12 SLC25A25 SLC25A33 SLC25A37 SLC25A45 SLC29A1 SLC30A2 SLC39A14 SLC43A1 SLC45A4 SMAD7 SMARCA2 SNX33 SORBS2 SOX13 SOX4 SPEN SPRY2 SPTBN1 SSR1 STARD10 SYBU SYNPO TACC1 TARBP1 TBC1D1 TBC1D8 TBCC TC2N TENT5C THRA TK1 TK2 TM4SF1 TMBIM1 TMEM163 TMEM51 TMEM9 TMPRSS2 TNFRSF12A TNFRSF1A TNRC18 TNS1 TOB1 TOB2 TP53INP1 TPCN1 TPRN TRIB1 TRIM8 TRMU TSC22D1 TXN2 UBC UNG USP2 VEGFA VPS37B VWA1 WDR91 WNK2 WWC1 WWP2 XAB2 XBP1 YPEL2 ZBTB16 ZBTB7A ZC3H12A ZC3H4 ZFP36 ZFP36L1 ZFP36L2 ZFPM1 ZMIZ1 ZMYND8 ZNF395 ZNF444 ZNF503 ZNF750 ZNF782
Column: NIHMS1653552-supplement-Table_S5.xlsx-Pancreas-SE
Caption: by these approaches across different tissue types reveals largely non-overlapping gene sets (Figure 4B; **Table S5**)

Genes (380): ACAP3 ACD ACKR3 ACTB ACTG1 ADAM8 ADAMTS2 ADAMTSL2 ADGRA1 ADM ADRA2A ADRM1 AHNAK2 AKAP13 ALKBH5 ALOX12 ANXA2R ANXA4 APC2 AQP12B ARC ARFGAP1 ARFGAP2 ARHGDIA ARHGDIG ARHGEF17 ASPNAT ATF4 ATP6V0B AURKAIP1 B4GALNT1 BCAR1 BCAT2 BCL11A BCL11B BCL3 BCL6 BET1L BHLHE40 BICD2 BMF BNIP3 BRD2 BRI3 BRMS1 BSG C3orf52 CACNB1 CALML6 CARD9 CASKIN2 CCDC12 CCDC88B CCDC9 CD44 CD81 CDC42EP1 CDK2AP1 CDK5 CDKN1B CEBPA CEL CELA3A CELA3B CELSR3 CFL1 CIC CIRBP CLCN2 CLPS COASY COL6A1 COQ8A COQ8B CORO1A CORO1B CPA1 CPA2 CRAT CRMP1 CTBP1 CTRB1 CXXC5 CYB561 CYP26B1 CYREN CYS1 DAZAP1 DBP DDIT3 DHRS3 DLL1 DUSP1 DUSP10 DUSP4 DUSP7 ECE1 EEIG1 EFNA1 EFNA2 EGFL7 EGR3 EHD1 ELF3 ELN EPHB3 ERF ESRRA FAM110D FBRSL1 FGF9 FGFR2 FGFR3 FKBP2 FLRT2 FLT3LG FOSL2 FOXC1 FOXO3 FSTL3 FURIN GATA2 GATA6 GDF1 GFER GFI1 GNB1 GP2 GPC1 GPSM1 GPT2 GRB10 GRK2 GSE1 H1-0 HAGH HAND2 HDGF HERPUD1 HES4 HES7 HEXB HEYL HIP1R HLX HRAS HS3ST3B1 ID2 IER5L IL22RA1 ILK ING1 INSR IRF2BP2 IRS1 IRS2 IRX3 JAG1 JAG2 JUNB KAT8 KCNC1 KCNK5 KCNK9 KIFC3 KLF13 KLF15 KRT7 LAMA5 LASP1 LFNG LMNA LMO3 LMTK2 LMX1B LRIG1 LRRC61 LSM7 LTBP4 MAN2B1 MAP3K11 MAPK12 MATN4 MAZ MEF2D MEIS1 MEIS2 MGAT4A MIDN MKNK2 MMP17 MNT MRGBP MYC MYD88 NADK NCKIPSD NDUFAF3 NFIC NHLRC4 NIBAN2 NKX2-2 NME3 NOA1 NOSIP NPHS1 NR1H2 NR2F1 NR2F2 NR4A3 NR5A2 NRARP NTN3 NUBP2 NUDT4 OGFOD2 ONECUT1 ONECUT2 P4HB PACSIN2 PANX2 PATZ1 PAX6 PCDH17 PCDH7 PDGFA PDGFB PDGFRA PDX1 PER1 PGGHG PIAS4 PIM3 PITPNM1 PLEC PLEKHG3 PLIN5 PLXNA2 PLXNB2 PMEPA1 PMM2 PNLIPRP1 PNPLA2 PNPLA7 POLR2A PPP1R15B PPP1R16A PPP1R18 PPP1R3C PPP6R1 PROX1 PRR14 PRR15L PRSS3 PSME1 PTBP1 PTCH1 PTF1A PTMA PWWP2B RAB11FIP4 RAB26 RAB34 RAB40C RAMP1 RBM20 RGS14 RHOC RHOF RIPK4 RNF126 RNF167 RNF213 RNPEPL1 ROBO4 RPUSD1 RTN4RL2 RUNX1 RUSC1 RXRA S1PR5 SBNO2 SDC4 SERPINA3 SERPINA5 SGK1 SH2B3 SHC1 SHC2 SIN3A SIX5 SKI SLC12A7 SLC1A4 SLC25A22 SLC25A25 SLC29A1 SLC33A2 SLC38A2 SLC38A5 SLC41A1 SMAD7 SMARCD3 SNAP47 SNAPC4 SNCG SNX33 SORBS3 SOX9 SPATA13 SPIDR SPRY2 SQSTM1 SSNA1 STK16 STUB1 STX10 SURF4 SYMPK TACC1 TAFA5 TAPBP TBC1D22A TBC1D24 TBL3 TBX2 TBX3 TCIRG1 TEAD3 TEF TET3 TGIF1 THAP11 TLE3 TMEM204 TMEM250 TMEM259 TMEM51 TMPRSS9 TNFAIP3 TNFSF13 TNRC18 TNS2 TOB2 TOLLIP TOP3A TP53INP1 TPRN TRAF4 TRIB1 TRIM46 TRIM8 TSPAN4 TSSC4 TTC36 UBL4A UNC13D UNC5B VEGFA VSIR WDR38 WNK2 WNT11 WNT5A XBP1 XRCC3 ZBTB16 ZBTB7A ZBTB7B ZDHHC8 ZFP36L1 ZFP36L2 ZFTRAF1 ZGPAT ZNF423 ZNF598 ZNF622 ZNF710 ZNF792 ZSCAN1
Column: NIHMS1653552-supplement-Table_S5.xlsx-Pancreas-H3K4me3
Caption: by these approaches across different tissue types reveals largely non-overlapping gene sets (Figure 4B; **Table S5**)

Genes (5): CRLF1 GAD1 RNF220 SIX3 ZNF503
Column: nihms-1653552.nxml--Candidate_Genes
Caption: HPRTSIX3SOX2HHEXGATA6SOX17FOXA2NODALGSCEOMESSOX7GATA4MIXLDKK1MESTT (Bry)MESP1WNT8AWNT3AAPLNRDLL1CDX2

Genes (21): APLNR CDX2 DKK1 DLL1 EOMES FOXA2 GATA4 GATA6 GSC HHEX HPRT1 MESP1 MEST MIXL1 NODAL SIX3 SOX17 SOX2 SOX7 WNT3A WNT8A
Column: nihms-1653552.nxml--Gene_Name
Caption: HPRTSIX3SOX2HHEXGATA6SOX17FOXA2NODALGSCEOMESSOX7GATA4MIXLDKK1MESTT (Bry)MESP1WNT8AWNT3AAPLNRDLL1CDX2

Genes (630): AFF2 AFF3 AHR AHRR AIRE ALX1 ALX3 AR ARID3A ARID3B ARID5A ARID5B ARNT2 ARX ASCL1 ASCL2 ATF3 ATF5 ATOH1 ATOH8 BACH2 BARX1 BARX2 BATF BATF2 BATF3 BCL11A BCL11B BCL6 BCL6B BHLHA15 BHLHE22 BHLHE41 BMAL1 BMAL2 BNC1 BNC2 CCDC169-SOHLH2 CDX1 CDX2 CEBPA CEBPB CEBPD CERS3 CREB3L1 CREB3L3 CREB5 CSDC2 CUX2 DACH2 DBX2 DLX1 DLX2 DLX3 DLX4 DLX5 DLX6 DMRT2 DMRTA1 DMRTA2 DZIP1L E2F1 E2F2 E2F5 E2F7 E2F8 EBF1 EBF2 EBF3 EBF4 EGR1 EGR2 EGR3 EGR4 EHF ELF1 ELF3 ELF4 ELK3 EMX1 EMX2 EN2 EOMES EPAS1 ERG ESR1 ESR2 ESRRA ESRRB ESRRG ETS1 ETV1 ETV4 ETV5 ETV6 ETV7 EVX1 FBXO41 FEV FEZF1 FEZF2 FLI1 FOS FOSB FOSL1 FOSL2 FOXA1 FOXA2 FOXA3 FOXB1 FOXC1 FOXC2 FOXD2 FOXD3 FOXD4 FOXE1 FOXF1 FOXF2 FOXG1 FOXH1 FOXJ1 FOXL1 FOXL2 FOXM1 FOXN1 FOXO1 FOXO4 FOXO6 FOXP1 FOXP2 FOXP3 FOXQ1 FOXS1 GATA1 GATA2 GATA3 GATA4 GATA5 GATA6 GBX2 GFI1 GFI1B GLI1 GLI2 GLI3 GLIS1 GLIS3 GLMP GRHL1 GRHL2 GRHL3 GSC GSX1 GSX2 HAND1 HAND2 HES1 HES2 HES3 HES4 HES5 HES6 HES7 HESX1 HEY1 HEY2 HEYL HHEX HIC1 HIC2 HIF3A HIVEP2 HIVEP3 HLF HLX HMG20B HMGA1 HMGA2 HMGB3 HNF1A HNF4A HNF4G HOPX HOXA1 HOXA10 HOXA11 HOXA13 HOXA2 HOXA3 HOXA4 HOXA5 HOXA6 HOXA7 HOXA9 HOXB1 HOXB13 HOXB2 HOXB3 HOXB4 HOXB5 HOXB6 HOXB8 HOXB9 HOXC10 HOXC11 HOXC13 HOXC4 HOXC5 HOXC6 HOXC8 HOXC9 HOXD1 HOXD10 HOXD11 HOXD13 HOXD3 HOXD4 HOXD8 HOXD9 HSF4 HSF5 HSFX1 ID1 ID3 ID4 IKZF1 IKZF2 IKZF3 IKZF5 INSM1 IRF1 IRF4 IRF5 IRF6 IRF7 IRF8 IRX1 IRX2 IRX3 IRX4 IRX5 IRX6 ISL1 ISL2 ISX JARID2 JUN JUNB JUND KDM5D KLF10 KLF12 KLF15 KLF2 KLF3 KLF4 KLF5 KLF6 L3MBTL4 LBX2 LEF1 LHX2 LHX4 LHX5 LHX6 LIN28A LIN28B LMX1A LMX1B LYL1 LZTS1 MAF MAFA MAFB MAFF MAFK MECOM MEF2C MEIS1 MEIS2 MEIS3 MEOX1 MEOX2 MESP1 MITF MIXL1 MKX MLXIPL MNX1 MSC MSX1 MSX2 MXD1 MYB MYBL1 MYBL2 MYC MYCL MYCN MYEF2 MYRF MYRFL MYT1 MYT1L N4BP3 NANOG NCOA3 NEIL3 NEUROD1 NEUROD2 NEUROD4 NEUROD6 NEUROG1 NEUROG2 NEUROG3 NFATC1 NFATC2 NFATC4 NFE2 NFE2L1 NFE2L3 NFIA NFIB NFIC NFIX NFKB2 NFYB NHLH1 NKX1-2 NKX2-1 NKX2-2 NKX2-3 NKX2-5 NKX2-6 NKX3-1 NKX3-2 NKX6-1 NKX6-2 NOCT NPAS1 NPAS2 NPAS3 NPAS4 NR0B1 NR0B2 NR1D1 NR1D2 NR1H3 NR1H4 NR1I2 NR1I3 NR2E1 NR2F1 NR2F2 NR3C2 NR4A1 NR4A2 NR4A3 NR5A2 NR6A1 OLIG1 OLIG2 OLIG3 ONECUT1 ONECUT2 OSR1 OSR2 OTX1 OTX2 OVOL1 PAX3 PAX5 PAX6 PAX7 PAX8 PAX9 PBX4 PDX1 PEG3 PGR PHOX2A PHOX2B PITX1 PITX2 PITX3 PKNOX2 PLAG1 PLAGL1 POU2F2 POU2F3 POU3F1 POU3F2 POU3F3 POU3F4 POU4F1 POU5F1 POU5F1B POU6F1 POU6F2 PPARG PRDM1 PRDM14 PRDM16 PRDM6 PRDM8 PROX1 PROX2 PRRX1 PRRX2 PTF1A PURA RARB RBPJL RCOR2 REL RELB RFX2 RFX4 RFX6 RFX8 RHOXF1 RORA RORB RORC RUNX1 RUNX2 RUNX3 RXRG SALL1 SALL2 SALL3 SALL4 SATB1 SATB2 SCRT2 SHOX2 SIM1 SIX1 SIX2 SIX3 SIX4 SMAD6 SMAD7 SMAD9 SNAI1 SNAI2 SNAI3 SOHLH2 SOX1 SOX10 SOX11 SOX15 SOX17 SOX18 SOX2 SOX21 SOX3 SOX4 SOX5 SOX6 SOX7 SOX8 SOX9 SP100 SP110 SP140 SP140L SP5 SP6 SP8 SP9 SPDEF SPI1 SPIC SRY ST18 STAT4 STAT5A TAL1 TAL2 TBX1 TBX10 TBX15 TBX18 TBX2 TBX20 TBX21 TBX3 TBX4 TBX5 TBX6 TBXT TCF15 TCF19 TCF21 TCF4 TCF7 TCF7L1 TEAD2 TEAD3 TEAD4 TEF TERF1 TFAP2A TFAP2B TFAP2C TFAP2E TFCP2L1 TFEB TFEC THRA THRB TNFAIP3 TOX TOX2 TOX3 TP63 TP73 TRERF1 TSC22D3 TSHZ2 TSHZ3 TUB TULP1 TWIST1 TWIST2 USF3 VAX1 VAX2 VDR VENTX WDHD1 WT1 YBX2 YBX3 ZBED2 ZBED3 ZBTB12 ZBTB16 ZBTB18 ZBTB20 ZBTB21 ZBTB25 ZBTB3 ZBTB32 ZBTB47 ZBTB7C ZEB1 ZEB2 ZFHX2 ZFHX4 ZFP36L2 ZFP42 ZFP57 ZGLP1 ZIC1 ZIC2 ZIC3 ZIC4 ZIC5 ZMAT1 ZNF101 ZNF107 ZNF114 ZNF121 ZNF135 ZNF14 ZNF157 ZNF165 ZNF189 ZNF208 ZNF214 ZNF215 ZNF253 ZNF257 ZNF266 ZNF276 ZNF286A ZNF331 ZNF366 ZNF391 ZNF394 ZNF404 ZNF423 ZNF436 ZNF439 ZNF462 ZNF467 ZNF469 ZNF48 ZNF483 ZNF492 ZNF497 ZNF519 ZNF521 ZNF524 ZNF536 ZNF540 ZNF578 ZNF589 ZNF649 ZNF660 ZNF662 ZNF667 ZNF676 ZNF678 ZNF683 ZNF692 ZNF695 ZNF700 ZNF704 ZNF711 ZNF714 ZNF724 ZNF730 ZNF732 ZNF736 ZNF792 ZNF80 ZNF800 ZNF816-ZNF321P ZNF821 ZNF831 ZNF835 ZNF860 ZNF90 ZNF93 ZSCAN1 ZSCAN10 ZSCAN23
Column: NIHMS1653552-supplement-Table_S2.xlsx-Variably_expressed_TFs-ZNF878
Caption: greater than 1 across 46 NIH Epigenome Roadmap RNA-seq datasets (Pérez-Lluch et al., 2015) (**Table S2**)

Paper: PMC7781436 (part 3 of 3)
